Gene lists read by software from the paper's tables and supplementary files (Rummagene). Names were converted to human gene symbols, whatever the organism studied; row order is not kept.

Genes (231): ABCC3, ABI3, ACBD7, ACTA2, ADGRF1, ADGRG6, ADGRV1, AHR, AIF1L, AIG1, AK9, ALOX5, AMOT, AQP7, ARHGAP20, ARHGDIB, ARHGEF26, ARID5B, ARL15, ATL1, ATP1A3, ATP2B1, ATP8A1, BCL3, BIRC3, CA9, CAB39L, CACNA2D1, CADM4, CALB1, CASP4, CCDC88C, CCL2, CCNA1, CCRL2, CD14, CD177, CD74, CELF2, CFB, CHRDL1, CLCN6, CLIC2, COX7B2, COXFA4L3, CPED1, CPQ, CRISPLD2, CRY1, CSF1, CSF2, CST2, CXCL8, CXCR4, CYFIP2, CYP24A1, CYRIA, DAPK1, DCLK1, DDIT4, DEFB103A, DHCR24, DNAJC6, DPP4, DSEL, DYSF, EDIL3, EGLN3, ENG, ENPP2, ENPP4, ENTPD3, EPHB1, EPHX4, EVA1A, EXOC6B, EXPH5, F2RL2, FABP4, FAM169A, FAM221A, FHIT, FIG4, FMO3, FRMPD4, GALC, GEM, GLRX, GMPR, GNAI1, GNGT2, GNPDA1, GPC6, GPR68, GSDMC, GULP1, HLA-A, HLA-B, HLA-DPA1, HLA-DPB1, HLA-DRA, HLA-F, HS3ST3B1, HSPB8, IFNAR2, IGSF9B, IL18, IL7R, KRTAP2-1, KRTAP2-4, KYNU, LAMP3, LCP1, LGALSL, LIPH, LOXL4, LPAR1, LPXN, LRIG1, LRRFIP1, LY96, MAMDC2, MATN2, MBNL3, MCOLN2, MCTP1, MERTK, MEST, MMP1, MMP3, MRGPRX4, MUC1, MXD1, MYEF2, MYO5C, NAALADL2, NEO1, NFATC2, NFU1, NPPB, NUDT7, NUP210, OCLN, P4HA1, PCDH15, PCDHB16, PCDHB2, PDE2A, PDE3B, PDZK1IP1, PELI1, PIK3AP1, PIK3CG, PKP2, PLAU, PLBD1, PLEKHA7, PLPP3, POLR3G, POU2F2, PRICKLE2, PRXL2A, PSG2, PSG3, PSG7, PSIP1, PTPN13, PTPN20, PTPRB, PTPRE, PTPRU, RAB15, RAB38, RASGRP3, RBM24, RGS4, RHOD, RMDN1, RNF180, ROBO1, RRAGD, RUNX2, S100A4, S1PR1, SAA2, SAMSN1, SATB1, SCN5A, SERPINB2, SERPINB7, SH2D2A, SH3BP5L, SLC16A2, SLC30A4, SLC7A11, SLCO4A1, SNCAIP, SORCS2, SORL1, SP140L, SPRR2A, SRBD1, ST3GAL6, STOM, TAFA2, TAGLN, TBC1D4, TM4SF19, TMEM144, TMEM164, TMEM71, TNC, TNIK, TNIP3, TPRX1, TRIM59, TRIML2, TSPAN15, UBE2J1, USP44, VEGFA, VEPH1, VPS54, XK, ZDHHC21, ZFP82, ZNF114, ZNF429, ZNF438, ZNF730, ZNF860
Column: pone.0100103.s001.xlsx-Sheet1-Unnamed_2
Caption: genes, ordered by the average fold differences (a complete list can be found in **Table S1**)  Complete List of Transcriptome Microarray Analysis of AhR KD clone 8 MDA-MB-231 cells compared to scramble control MDA-MB-231 cells.(XLSX)  Click here for additional data file

Paper: PMC4059751
